Paper: PMC9811737
Gene lists read by software from the paper's tables and supplementary files (Rummagene). Names were converted to human gene symbols, whatever the organism studied; row order is not kept.

Column: 12967_2022_3846_MOESM1_ESM.xlsx-Table_S1-Unnamed_1
Caption: (KEGG), a meta-database used to integrate information with genomes, diseases, and biological pathways [25]. FOLH**1**  Additional file 1: Table S1. Glucose metabolism-related genes and FOLH1 interactors. Table S2. PARP2, SLC2A4, CTH and ALDO8 interactors downloaded from PINA
Genes (121): DDX21, PRPS1, ASPNAT, HIF1A, SLC5A2, IDH1, LDHA, SLC2A2, PRPS1L1, ASPA, PARP14, PCK1, IDH2, PRPS2, RPEL1, ACO1, MPC1, PGAM2, DERA, CS, IDH3B, ACO2, SDHA, PGLS, ENO3, IDH3G, ENO2, CTH, FH, PGK2, DLD, LDHAL6B, TKTL2, RPIA, BPGM, PDHX, SLC5A4, RBKS, PARG, ENO4, PDHB, HK2, SDHC, G6PD, NCAM1, PGD, OGDH, SUCLG2, TPI1, PARP10, GOT1, SLC5A5, PDHA2, MDH1, PGK1, ALDOB, PARP1, IDH3A, G6PC2, FLNA, SDHD, HK1, LDHB, PFKL, SDHB, PSMA1, MACROD1, PGAM1, ALDOC, GOT2, G6PC1, GPI, SUCLA2, PGM1, SLC37A4, PDHA1, MDH2, FOLH1, PKLR, SLC2A1, TKTL1, PGM2, ENO1, HDAC1, ALDOA, PARP9, HNRNPL, RPS3, TALDO1, MTAP, KLK3, RIMKLB, DLST, OARD1, FBP1, RIMKLA, LDHAL6A, HK3, DLAT, TKT, SLC2A4, MPC2, PFKM, LDHC, PSCA, GAPDH, SUCLG1, TUBGCP4, PGAM4, SLC5A1, FBP2, PFKP, SLC2A3, H6PD, PARP2, ADPRS, RPE, PKM, OGDHL, GAPDHS, ZC3HAV1

Column: 12967_2022_3846_MOESM1_ESM.xlsx-Table_S2-Unnamed_1
Genes (58): ARF3, NAA40, DIDO1, TPD52L2, ACTN4, CBS, SLC35F6, ACLY, SMAP2, MVP, FAR1, ING5, WDR76, UBE2I, SDC1, DIPK1A, UHRF1, XRCC1, FSD1, TMEM59, UBE2N, MACROH2A2, H3-3A, PTMA, BUB3, ERC1, DFFB, SEC31A, SRFBP1, GMDS, GNAQ, NDUFAF5, CHRDL1, DLD, FKBP3, NSF, HPF1, ACTN1, HAUS6, LMBR1L, RPE, H2AX, RNF146, H2AZ1, HMGN2, CENPA, RPA4, RPA3, PRICKLE2, RPA2, PCCA, CD44, KLHL41, ENO2, TFAP4, EHD2, CERT1, STAC

Column: 12967_2022_Article_3846.nxml--Unnamed_0
Caption: Glucose metabolism-related and PSMA expression-related genes in PCa (Additional file **1**)  Multivariate logistic regression model built to predict PFSGenePARP2SLC2A4CTHALDOBFOLH1Harrell’s C-index
Genes (5): CTH, ALDOB, PARP2, FOLH1, SLC2A4
